Source: Rummagene, which extracts columns of genes from supplementary tables. Genes are given as human symbols even where the study used another organism, and not in the table's order.

Genes (67): ALDH1A3 ALDH2 APRT ATP1B1 BID BLVRB CAPN2 CBR1 CD274 CD82 CDH13 CEP250 CSRP1 CYB5A DNAJB4 DPP4 EFEMP1 F3 FAM162A FAM20C GAS6 GLRX GNAI1 GNPTG GSTO1 IGFBP3 IQCB1 KRT18 KRT19 KRT8 LTBP2 MGST3 MIF NEDD4L PDCD1LG2 PFDN2 PGM2 PHB1 PLA2G15 PLAT PLOD2 PPA1 PRKCD PROCR PSAT1 PSMA3 PTPRF PYGB RAB10 REEP2 RPS3 RRAS S100A11 SERPINB8 SERPINF1 SIRPA SPON2 ST3GAL1 SYNGR2 TAGLN2 TGFBI TIMP3 TM9SF2 TOR1B TXN UCHL3 VCAM1
Column: elife-73062-supp1.xlsx-Gene_list_upreg_Exosomes-ID
Caption: List of exosome-related genes upregulated in the LRRK2 G2019S astrocytes compared to isogenic controls and identified by RNA-sequencing

Genes (95): ACTA2 ACTG2 ACTN1 ANXA5 ARF4 ARPC4 ARPC5 ASAH1 ATP6AP1 ATP6V1G1 B2M BID CAP1 CBR1 CD276 CD63 CDH2 CFH CKAP4 CKB CNN2 COL4A2 COL5A1 COL6A1 COL8A1 CSRP1 CTSD DDAH1 DNAJB4 DNAJB9 DUSP23 DYNC1H1 EDIL3 EFEMP1 F3 FBN1 FN1 FTH1 FTL GAPDH GAS6 GDF15 GJA1 GSTO1 H2AC6 HLA-B HLA-C HLA-E HSPB1 IGFBP7 ITGB5 MGP MYL12A MYL6 NEGR1 P3H1 P4HB PIP4K2C PLAT PLAU PLEC PLOD1 PLOD2 RAB23 RND3 RNF11 RPS2 RRM2B RTN4 S100A4 SDF4 SEC14L2 SEMA3C SERINC1 SERPINE1 SERPINH1 SERPINI1 SLC25A1 SLC2A1 SLC3A2 SQSTM1 SSR4 THBS1 THY1 TIMP1 TIMP3 TM7SF3 TMEM59 TUBB2A UBC UCHL1 UGP2 VCAM1 WLS ZMPSTE24
Column: elife-73062-supp2.xlsx-DAVID_36091_gene_list_Exosomes-ID
Caption: List of exosome-related genes upregulated in the LRRK2 G2019S astrocytes compared to non-isogenic controls and identified by RNA-sequencing

Paper: PMC8514240
